Paper: PMC5775307
Source: Rummagene, which extracts columns of genes from supplementary tables. Genes are given as human symbols even where the study used another organism, and not in the table's order.

Column: 41598_2017_19114_MOESM6_ESM.xlsx-Sheet1-Supplementary_Table_S3_Myogenesis-related_genes_which_were_highly_upregulated_in_siPOU5F1_synMYOD1-treated_cells
Caption: related to myogenesis were included in the highly-upregulated genes of siPOU5F1/synMYOD1 treatment (Supplemental Table **S3**)  Supplementary Table S3
Genes (117): ACHE, ACTA1, ACTA2, ACTC1, ACTN2, ADAM12, AHNAK, AKAP6, ANK1, ANKRD1, APOBEC2, ATP2A1, BMP4, CA3, CACNA1S, CAPN6, CASQ2, CASZ1, CAV3, CD36, CDKN1A, CHRNG, CKM, COL12A1, CRYAB, CSRP3, CXCR4, DES, DLK1, DLX5, FBXL22, FST, FXYD1, GATA3, GJA5, GJD4, HRC, IGF2, IGFBP3, IGFBP5, JAG1, JPH2, KCNH2, KLHL40, KLHL41, LDB3, LMOD3, LUM, MB, MBNL2, MEF2C, MSC, MSX2, MUSK, MYBPC1, MYH3, MYH7, MYH8, MYL1, MYL11, MYL3, MYL4, MYOD1, MYOF, MYOG, MYOM1, MYOM3, MYOT, MYOZ2, MYPN, NEB, NGFR, NPNT, NR2F2, PAX6, PDGFC, PDLIM3, PGM5, PIK3R2, PITX2, PLCE1, PVALB, RAPSN, RBM20, RXRG, SGCA, SGCD, SGCG, SIX1, SMPX, SMYD1, SRL, SRPK3, STAC3, SYNPO2, SYNPO2L, SYPL2, TBX15, TCAP, TGFB2, TMEM38A, TMOD1, TNNC1, TNNC2, TNNI1, TNNI2, TNNT1, TNNT2, TNNT3, TPM2, TRIM55, TRIM72, TTN, UTS2R, WLS, XIRP1, ZEB1

Column: 41598_2017_19114_MOESM7_ESM.xlsx-Sheet1-Supplementary_Table_S4_Upregulated_genes_of_siPOU5F1_treatment_that_were_also_upregulated_in_the_siPOU5F1_synMYOD1_treatment
Caption: Out of 617 total genes, 273 genes were contained in this group (Supplemental Table **S4**)  Supplementary Table S4
Genes (269): ABI3BP, ACOX3, ACTA1, ACTA2, ACTC1, ADAMTS9, AHNAK, AHR, ANKRD1, ANKRD44, ANTXR2, ANXA1, ARHGEF17, ARHGEF38, BCORL1, BHLHE40, BMI1, BMP4, BRICD5, BTG2, C1QTNF5, CAMK2D, CAPN6, CASZ1, CCDC92, CD99, CDH13, CDH6, CDKN1A, CEP112, CLCF1, CMTM1, CNTFR, CNTN4, COL11A1, COL12A1, COL22A1, COL25A1, COL2A1, COL5A1, COL9A2, COLGALT2, COMMD3, COX7A1, CPE, CPM, CRABP2, CRYAB, CSF2RA, CTHRC1, CUEDC1, CXCL14, CXCR4, CXXC4, DACH1, DIO2, DKK1, DLC1, DLK1, DLX3, DLX5, DLX6, DRC3, DRD4, DUSP10, EDN1, EFHD1, EFNA1, EFNB2, EHBP1L1, EMP1, EPHB3, EPSTI1, ERP27, FAM110B, FAM229A, FBLN7, FBN2, FBXL2, FEZF1, FGF1, FGF8, FGFRL1, FILIP1L, FLNC, FLRT2, FLRT3, FN1, FOLR1, FOSL2, FOXG1, FOXP4, FRZB, FST, FZD1, FZD8, GAD1, GAS1, GATA3, GDPD3, GFRA1, GREB1L, GREM1, GRHL3, GRK5, GSTT2, HAPLN1, HBEGF, HES4, HHAT, HHIP, HOPX, HUNK, ID1, ID4, IDS, IER5L, IGF2, IGFBP3, IGFBP5, IGFBP7, IL11, IL32, IRF2BP2, IRX1, ISL1, ITGA11, JAG1, JPH2, KCNC3, KCNJ13, KDM6B, KLF5, KRT17, LAYN, LGI1, LHX2, LHX5, LIX1, LNPEP, LOXL1, LRMDA, LRP2, LTBP2, LYPD1, MAF, MAMDC2, MAP1A, MBNL2, ME3, MECOM, MEF2C, MEIS1, MEIS2, MFAP5, MICAL2, MN1, MORC4, MSRB3, MSX2, MXRA8, MYL4, MYOF, NCALD, NDUFA7, NEBL, NEDD9, NKAIN4, NOG, NOL3, NPNT, NPPB, NR2F2, NTN1, OLFM3, PALLD, PALM2AKAP2, PAMR1, PAX6, PCDH7, PCGF5, PDE4D, PDGFC, PHC2, PITX2, PKNOX2, PLAGL1, PLEKHA2, PLVAP, PLXNA2, PRDM1, PROS1, PRRX1, PRSS22, PRTG, PTPRM, PURA, RAI1, RBM24, RFTN2, RHOBTB3, RIN2, RIPOR1, RNF180, RUSC2, SAMD11, SAMTOR, SCD5, SCUBE3, SDK1, SEMA3C, SEMA3E, SERPINB8, SETD7, SFRP4, SIRT4, SIX3, SKIDA1, SLC8A1, SMOC1, SMTNL2, SOAT1, SORBS2, SOX6, SP6, SP8, SPATA18, SPSB1, SPTLC3, STARD9, STOM, SULF1, SUSD6, SYNPO, SYTL5, TACSTD2, TANC2, TBX3, TCIM, TFAP2C, TGFB3, THBS3, THSD7A, TIMM10B, TIMP2, TMCC3, TMEM139, TMEM184A, TMEM54, TMEM88, TNC, TNFRSF19, TOM1L2, TP53INP1, TP53INP2, TSPAN11, VAMP5, VGLL1, VGLL2, VIM, VSTM2L, WLS, WNT4, WNT5A, ZEB2, ZNF385B, ZNF436, ZNF516, ZNF763

Column: 41598_2017_19114_MOESM5_ESM.xlsx-Sheet1-Supplementary_Table_S2_Upregulated_genes_in_the_siPOU5F1_synMYOD1-treated_cells
Caption: ESCs, FPKM > 2 (Fig. 5a) which also includes many myogenic genes (Supplementary Table **S2**)  Supplementary Table S2
Genes (992): A2M, ABAT, ABCC6, ABCC9, ABI3BP, ABLIM3, ACADL, ACE, ACHE, ACKR3, ACOX2, ACOX3, ACTA1, ACTA2, ACTC1, ACTN2, ACVRL1, ADAM12, ADAMTS1, ADAMTS18, ADAMTS4, ADAMTS5, ADAMTS9, ADAMTSL1, ADAMTSL2, ADAMTSL5, ADAP2, ADAT3, ADCY6, ADGRA1, ADGRD1, ADORA1, ADPRHL1, AFAP1L1, AGAP2, AGAP5, AGT, AHNAK, AHR, AKAP6, AKR1C3, ALDH1A1, ALDH1A3, ALG9, ALPK2, ANK1, ANKRD1, ANKRD44, ANKRD53, ANKRD65, ANTXR2, ANXA1, APBA1, APC2, APLNR, APOBEC2, AQP1, AQP3, ARHGAP10, ARHGAP24, ARHGAP6, ARHGAP9, ARHGEF17, ARHGEF37, ARHGEF38, ARID5B, ARMH1, ARPC4-TTLL3, ARPP21, ART3, ARX, ASB2, ASB4, ASB5, ATOSB, ATP2A1, ATP6V1G2, ATXN1, B3GALT2, B4GALNT3, BBS5, BCORL1, BEST3, BHLHE40, BHMT, BIN1, BMI1, BMP4, BRICD5, BRME1, BTBD19, BTG2, C10orf71, C1QL4, C1QTNF5, C1orf105, C2, C3orf62, C6orf47, CA13, CA3, CA7, CACNA1S, CACNB1, CACNG1, CACNG4, CACNG6, CALML6, CAMK2A, CAMK2B, CAMK2D, CAMK2N1, CAP2, CAPN3, CAPN6, CASQ2, CASZ1, CATSPERG, CAV3, CAVIN4, CBFA2T3, CBX8, CCDC102B, CCDC146, CCDC184, CCDC92, CCL2, CCNG2, CCNO, CD36, CD82, CD99, CD99L2, CDH11, CDH13, CDH15, CDH6, CDKL3, CDKN1A, CDKN1C, CDNF, CELA3A, CEND1, CEP112, CERKL, CFL2, CHI3L1, CHRD, CHRNA1, CHRNB1, CHRND, CHRNG, CHST1, CHST15, CHTF8, CITED1, CKM, CLCF1, CLCN5, CLCNKB, CLDN5, CLEC11A, CLEC19A, CLIC6, CLN3, CLSTN2, CMTM1, CMTM5, CMYA5, CNIH3, CNTFR, CNTN4, CNTN6, COL11A1, COL11A2, COL12A1, COL13A1, COL1A2, COL22A1, COL25A1, COL2A1, COL3A1, COL5A1, COL9A2, COLEC12, COLGALT2, COLQ, COMMD3, CORO6, CORO7, COX6A2, COX7A1, CPA1, CPA5, CPE, CPM, CPQ, CRABP2, CRB2, CRIP1, CRIP2, CRYAB, CRYBA1, CSDC2, CSF2RA, CSH1, CSH2, CSPG4, CSRP3, CST3, CTF1, CTHRC1, CTIF, CTNNA3, CUEDC1, CXCL14, CXCR4, CXXC4, CYB5R1, CYP19A1, CYP1A1, CYP26A1, CYP26C1, CYP27A1, CYP46A1, CYSLTR1, CYTIP, DACH1, DACT3, DBH, DCAF8, DCLK2, DCN, DCX, DDIT4L, DEFB134, DEMA1, DEPTOR, DES, DGAT2, DGKH, DHRS7C, DIO2, DIO3, DKK1, DLC1, DLK1, DLL1, DLX3, DLX5, DLX6, DMPK, DMRTA2, DNAI4, DOCK11, DOCK8, DOK3, DOK7, DPYSL5, DRC3, DRD4, DUSP1, DUSP10, DUSP15, DUSP18, DUSP26, DUSP8, DYNLT5, DYSF, EBF4, EDN1, EDN3, EFHD1, EFNA1, EFNA3, EFNB2, EFS, EGFL8, EGFLAM, EHBP1L1, ELFN1, EMILIN2, EMP1, ENDOD1, ENO3, ENPP6, EPB41L3, EPHB3, EPOP, EPSTI1, ERBB4, ERICH5, ERP27, EXD3, EXOC6, EYA1, EYA2, EYA4, F11R, F13A1, F2R, FAM110B, FAM13C, FAM178B, FAM181B, FAM20A, FAM222A, FAM229A, FAM234A, FAM43A, FAM47E, FAM78A, FAM89A, FAM89B, FATE1, FBLN7, FBN2, FBRS, FBXL2, FBXL22, FBXO32, FEM1A, FEZF1, FGF1, FGF5, FGF8, FGFBP2, FGFRL1, FHOD3, FIBIN, FILIP1, FILIP1L, FITM1, FLNC, FLRT2, FLRT3, FLT3LG, FMOD, FN1, FNDC5, FOLR1, FOSL2, FOXC1, FOXD4, FOXE3, FOXG1, FOXO6, FOXP4, FRMD3, FRS3, FRZB, FST, FXYD1, FXYD3, FXYD4, FZD1, FZD8, FZD9, GAD1, GADD45G, GAL3ST4, GALT, GAMT, GAS1, GATA3, GATM, GDF6, GDPD3, GFRA1, GJA5, GJD2, GJD4, GLIPR2, GLIS3, GMPR, GNB3, GP1BB, GPBAR1, GPR153, GPSM1, GREB1L, GREM1, GRHL3, GRIK3, GRK4, GRK5, GSTT2, H1-0, H2AC15, H2BC21, H2BC26, H3C6, HAND1, HAPLN1, HAS2, HBEGF, HBQ1, HCRT, HES4, HES6, HEY1, HHAT, HHATL, HHEX, HHIP, HJV, HMX3, HOPX, HOXB1, HRC, HS6ST2, HSD11B1L, HSPB1, HSPB2, HSPB3, HSPB7, HTRA1, HUNK, HYI, ID1, ID2, ID4, IDS, IER5L, IFI6, IGDCC4, IGF2, IGFBP3, IGFBP5, IGFBP7, IGSF11, IGSF22, IL11, IL11RA, IL17B, IL17D, IL20RA, IL32, ILDR2, INHA, INPP4B, IP6K3, IRAG2, IRF2BP2, IRX1, IRX3, IRX5, ISL1, ITGA11, ITGA4, ITGB1BP2, ITGB6, ITIH4, IZUMO4, JAG1, JAG2, JAM2, JCHAIN, JPH2, JSRP1, KANK3, KBTBD4, KCNC3, KCNE5, KCNF1, KCNH2, KCNJ13, KCNJ4, KCTD21, KDM6B, KIF26B, KIFAP3, KISS1, KLF2, KLF5, KLHL14, KLHL30, KLHL31, KLHL40, KLHL41, KREMEN1, KREMEN2, KRT17, LAYN, LDB3, LDLRAD4, LEF1, LETM2, LGALS1, LGI1, LGI4, LHX2, LHX5, LIMCH1, LIMS2, LIX1, LIX1L, LMNA, LMO1, LMO2, LMOD1, LMOD3, LMX1B, LNPEP, LOXL1, LOXL3, LOXL4, LRFN3, LRMDA, LRP2, LRRC17, LRRC24, LRRC39, LRRC4B, LRRN1, LRRN4CL, LRRTM1, LRTM1, LSAMP, LTBP2, LTC4S, LUM, LURAP1L, LYPD1, LZTS1, MAB21L2, MAF, MAGEL2, MAMDC2, MAMLD1, MAP1A, MAP1LC3A, MAP1LC3C, MAP3K7CL, MAP6, MAPK15, MAPRE3, MAST4, MB, MBNL2, MCOLN3, MDK, ME3, MECOM, MEF2C, MEGF9, MEIS1, MEIS2, METTL24, MFAP5, MGAT2, MGLL, MICAL2, MIMS2, MIXL1, MLLT3, MMP11, MMRN1, MN1, MOK, MORC4, MRAS, MRPS17, MSC, MSRB3, MSTN, MSX1, MSX2, MTCL3, MTSS2, MTURN, MTUS2, MUSK, MUSTN1, MVB12B, MXRA7, MXRA8, MYADML2, MYBPC1, MYBPH, MYBPHL, MYF6, MYH3, MYH6, MYH7, MYH7B, MYH8, MYL1, MYL11, MYL2, MYL3, MYL4, MYL5, MYL6B, MYMK, MYO18B, MYO5B, MYOD1, MYOF, MYOG, MYOM1, MYOM3, MYORG, MYOT, MYOZ2, MYPN, NAA60, NANOS1, NAV3, NBPF10, NBPF15, NCALD, NCAM1, NDUFA7, NDUFB8, NEB, NEBL, NECAB3, NEDD9, NEFM, NES, NEURL1, NEXN, NGFR, NKAIN4, NLRP1, NNAT, NNMT, NOG, NOL3, NOS2, NOTUM, NPNT, NPPB, NR2F1, NR2F2, NR3C2, NRBP2, NRTN, NTF4, NTN1, OLFM3, OLFML2A, OTX1, P4HA2, P4HA3, PABPC5, PACSIN1, PAGR1, PALLD, PALM2AKAP2, PALMD, PAMR1, PARP15, PAX6, PBLD, PBXIP1, PCBP4, PCDH7, PCDHGA3, PCDHGB6, PCDHGB7, PCDHGC3, PCDHGC4, PCGF5, PDE3A, PDE4C, PDE4D, PDE4DIP, PDGFC, PDGFRA, PDLIM3, PDLIM4, PEG10, PGA3, PGA4, PGA5, PGF, PGM5, PHC2, PHF11, PHKG1, PI4K2A, PIK3R2, PITX1, PITX2, PITX3, PKIA, PKNOX2, PLA2G2A, PLAGL1, PLCE1, PLCXD2, PLEKHA2, PLPP7, PLVAP, PLXNA2, PMF1-BGLAP, PMFBP1, PON1, POPDC1, POU2F2, PPFIA4, PPP1R27, PPP1R3C, PPP1R3F, PPP1R42, PPP2R5B, PRADC1, PRDM1, PRDM6, PRKG1, PROB1, PRORP, PROS1, PRPH, PRR16, PRR32, PRRT4, PRRX1, PRSS22, PRTG, PRUNE2, PSMA1, PSMA2, PTGR3, PTPRM, PURA, PVALB, PWWP3B, RAB40B, RAG1, RAI1, RAI2, RAMP1, RAPGEF1, RAPSN, RASD1, RASSF4, RBFOX1, RBL1, RBM14-RBM4, RBM20, RBM24, RBP1, RCSD1, REEP1, RETREG1, RFTN1, RFTN2, RHOBTB3, RILPL1, RIMS4, RIN2, RIPOR1, RIPOR2, RNF103, RNF180, RNF207, RPRM, RSPH4A, RSPO3, RUNX1, RUSC2, RXRG, RYR1, S100A2, S100A4, S100A6, SAMD11, SAMTOR, SCD5, SCGB3A1, SCT, SCUBE2, SCUBE3, SCX, SDHD, SDK1, SEC31B, SELPLG, SEMA3C, SEMA3D, SEMA3E, SEMA6D, SERP2, SERPINB8, SERPINB9, SETD7, SFRP4, SFXN3, SGCA, SGCD, SGCG, SH3PXD2A, SHANK1, SHC2, SHD, SHISA2, SHISAL2A, SHPK, SIRT2, SIRT4, SIX1, SIX2, SIX3, SKIDA1, SLC25A10, SLC25A45, SLC46A3, SLC6A12, SLC6A13, SLC6A16, SLC8A1, SLC8A3, SLN, SMAD9, SMARCD3, SMOC1, SMPD1, SMPX, SMTNL1, SMTNL2, SMYD1, SNTB1, SNURF, SOAT1, SOHLH2, SORBS2, SOX21, SOX6, SOX8, SP5, SP6, SP8, SPAG6, SPARCL1, SPATA18, SPDYA, SPHK1, SPOCK2, SPON2, SPSB1, SPTLC3, SPX, SRCIN1, SRL, SRPK3, SSBP2, SSPN, ST3GAL5, ST8SIA2, STAC3, STAP1, STARD13, STARD9, STOM, STS, STUM, SULF1, SUSD6, SV2C, SYNC, SYNE1, SYNPO, SYNPO2, SYNPO2L, SYPL2, SYTL3, SYTL5, TACSTD2, TAL2, TANC2, TAP2, TBX1, TBX15, TBX2, TBX3, TCAP, TCEA3, TCEAL1, TCEAL7, TCIM, TCP10L, TDO2, TEDC1, TET2, TFAP2A, TFAP2C, TFF3, TGFB2, TGFB3, THBS3, THRB, THSD7A, TIFA, TIMM10B, TIMP2, TLCD4, TM9SF1, TMBIM4, TMC7, TMCC2, TMCC3, TMEM119, TMEM132C, TMEM139, TMEM184A, TMEM190, TMEM255A, TMEM255B, TMEM278, TMEM38A, TMEM38B, TMEM54, TMEM88, TMOD1, TNC, TNFRSF11B, TNFRSF19, TNFSF4, TNNC1, TNNC2, TNNI1, TNNI2, TNNT1, TNNT2, TNNT3, TOM1L2, TP53INP1, TP53INP2, TP63, TPM2, TPPP3, TRIM54, TRIM55, TRIM63, TRIM7, TRIM72, TRPA1, TRPV4, TSPAN11, TSPAN7, TSPAN9, TTC3, TTN, TUBB3, TUBB6, TXLNB, UGT3A1, UNC45B, UQCR11, USP2, UTS2R, VAMP5, VASH1, VEGFC, VGLL1, VGLL2, VIM, VPS37B, VSIR, VSTM2L, VSTM4, WFIKKN1, WLS, WNT10A, WNT2B, WNT4, WNT5A, XIRP1, XIRP2, ZBTB47, ZCCHC24, ZDHHC1, ZEB1, ZEB2, ZFP41, ZMYM6, ZNF177, ZNF286A, ZNF385B, ZNF436, ZNF471, ZNF497, ZNF503, ZNF516, ZNF688, ZNF703, ZNF704, ZNF747, ZNF763

Column: 41598_2017_19114_MOESM4_ESM.xlsx-Sheet1-Supplementary_Table_S1_Upregulated_genes_in_synMYOD1_treated_cells
Caption: genes and myogenic genes such as T, MSX1, RYR1, MYL1/2/4, and DES (Supplementary Table **S1**)  Supplementary Table S1
Genes (262): ACBD4, ACTA2, ACTC1, ADAM12, ADAP2, ADCYAP1R1, ADGRB1, ADGRG6, AKR1C1, ALPK2, AMOT, ANGPTL2, ANKRD1, ANTXR2, ARHGAP29, ARSD, ASGR1, ATG9B, ATP1A2, ATP2A1, BARX1, BCDIN3D, BTG2, C1RL, C6orf15, C6orf47, C7orf25, CCDC92, CDH11, CDH15, CDKN2A, CDKN2B, CDNF, CDX2, CEACAM21, CER1, CFAP69, CHRNA1, CHRND, CLSTN2, CLYBL, COL5A1, COLEC12, CORO6, CORO7-PAM16, CREB3L1, CRIP1, CSGALNACT1, CSH1, CST1, CTHRC1, CXCL14, CXCR4, DCDC2, DES, DKK1, DKK2, DNAH17, DNAJC25-GNG10, EFNA1, EMP1, EOMES, EVX1, EYA1, EYA2, F13A1, FAM13C, FAM167A, FAM47E, FBN1, FBXL17, FES, FILIP1L, FLRT3, FNDC5, FOXD1, FZD1, GADD45G, GDF1, GLRX, GPATCH11, GPM6A, GPR157, GRAP2, GREB1L, GREM1, GSC, GXYLT2, HAND1, HECW2, HEY1, HOMEZ, HOXB2, IDS, IER5L, IFIT2, IGF2, IGFBP3, IGFBP5, IGFBP7, IL11, IL18BP, IL6ST, IMMP1L, INHBE, IP6K3, ITGA5, ITGA8, JSRP1, KCTD7, KLHL41, KRT17, LEAP2, LIN7B, LIX1L, LOX, LOXL4, LPAR1, LPCAT2, LSMEM1, LYPD1, MAMDC2, MAMLD1, MAP1A, MAP3K7CL, MAST4, MATCAP2, MCHR1, MCOLN3, MDFIC, MIXL1, MOXD1, MSRB3, MSX1, MSX2, MYL1, MYL11, MYL2, MYL4, MYOD1, NCAM1, NEB, NFIC, NKD1, NNMT, NOG, NOTUM, NPPB, NPY, NRCAM, NRL, NSUN3, NTNG1, OLFML2A, PAG1, PAPPA, PCDH10, PCDHGB7, PDGFD, PIBF1, PKNOX2, PLA2G2A, PLA2G4C, PLXNA2, PLXNB3, PMCH, PMF1-BGLAP, POU2F2, PROX1, PRR16, PRR5L, PRRG3, PRTG, PSORS1C1, PTCHD4, PWWP3B, RAPSN, RASSF4, RASSF9, RBM14-RBM4, RBM24, RDH10, RHOBTB3, RNF152, RNF43, RSPH14, RUNX1, RUNX2, RYR1, S100P, SAMD10, SEMA3C, SEMA6C, SFXN3, SGCA, SGMS2, SH3BGR, SHISA2, SHISAL2B, SIM2, SIX1, SKAP2, SLC2A14, SLC38A6, SLC40A1, SLC41A2, SLC9C2, SLFN5, SMARCD3, SMYD1, SNAI2, SNCB, SP140, SP5, SPMIP6, SSBP2, STAG3, STAMBPL1, SULF1, SYNE1, SYNPO2, SYTL5, TBXT, TCEA3, TENM2, TENM4, TFAP2A, TFF3, TGFB2, TGFB3, TGIF2-RAB5IF, TMEM144, TMEM169, TMPRSS11E, TNC, TNFAIP2, TNFRSF11B, TNFRSF19, TNNC2, TNNI1, TNNT1, TNNT2, TRIM55, TRIM72, TTC29, TVP23C-CDRT4, UQCR11, VAMP5, VIT, WHAMM, WIF1, WLS, WNT6, YAF2, ZEB1, ZEB2, ZNF521, ZNF547, ZNF584, ZNF668, ZNF703, ZNF800

Column: 41598_2017_19114_MOESM8_ESM.xlsx-Sheet1-qRT-PCR
Caption: PCR system (Takara). The primer sequences used for RT-PCR are listed in Supplementary Table **S5**  Supplementary Table S5
Genes (10): AFP, COL1A1, COL2A1, GAPDH, MEF2C, MYH3, MYH8, MYOG, POU5F1, SIX1
